Gene lists read by software from the paper's tables and supplementary files (Rummagene). Names were converted to human gene symbols, whatever the organism studied; row order is not kept.

Genes (1135): AASDHPPT ABCB5 ABCB7 ABCD1 ABCG2 ABRACL ABRAXAS1 ACAA1 ACER2 ACKR5 ACO1 ACOT12 ACTR3B ACYP1 ADGRD1 ADGRF1 ADGRG2 ADH7 ADPRHL1 AEBP1 AEBP2 AGAP5 AGAP9 AGBL1 AGER AHDC1 AHI1 AIFM2 AKAP5 ALDH1A1 ALDH1L1 ALKBH1 AMOTL1 ANGPT2 ANGPTL3 ANGPTL5 ANKHD1 ANKHD1-EIF4EBP3 ANKRD31 ANKRD39 ANKRD42 ANKRD6 ANKS1B ANKS3 ANO6 ANXA10 AP1G2 AP5B1 APOO APTX AQP6 AQP7 AR ARCN1 ARG2 ARHGAP24 ARHGAP9 ARHGEF19 ARHGEF9 ARL13A ARL6 ARL6IP1 ARL8B ARL9 ARMC12 ARNT ASAP1 ASIC5 ATF2 ATG10 ATG13 ATG16L1 ATOH1 ATOH8 ATP6V0A4 ATP6V1B2 AUP1 AURKAIP1 AVIL AWAT2 BARD1 BBS1 BBS4 BDH2 BECN2 BFAR BFSP2 BHLHA15 BLM BLOC1S4 BMP15 BMP3 BMPR2 BRAF BRSK2 BTRC C12orf60 C14orf132 C14orf93 C1QTNF12 C1QTNF4 C1QTNF7 C1orf232 C1orf35 C2CD4D C2orf66 C3orf85 C4B C5orf58 C6orf120 C7 C8G C8orf48 C9orf57 C9orf85 CA1 CA3 CA6 CADM1 CALCA CALHM6 CALM1 CAMK1 CAMK2N2 CAMP CAMTA1 CARD16 CARD19 CARNS1 CASP1 CASP4 CAV2 CBL CBLIF CCDC112 CCDC127 CCDC148 CCDC149 CCDC177 CCDC28B CCDC62 CCDC7 CCDC71L CCDC87 CCDC93 CCNB2 CCNDBP1 CCNT2 CCPG1 CCS CD180 CD248 CD27 CD63 CD8A CD99L2 CDC16 CDC42EP2 CDCP1 CDHR1 CDK11B CDKL2 CDX4 CDYL CELSR2 CENPVL1 CEP120 CEP68 CEP70 CERKL CFAP73 CHI3L2 CHMP2B CHRM1 CHRM2 CHST11 CIAO1 CIDEC CIROP CLCA1 CLCC1 CLCNKB CLDN34 CLDN4 CLEC16A CLEC19A CLEC6A CLHC1 CLNK CLOCK CLRN1 CLYBL CMAS CMPK1 CNKSR3 CNNM1 CNOT9 CNPPD1 COBLL1 COG7 COL26A1 COL4A5 COPG2 COPS7A COQ2 COQ3 CORO1C CORO2A CORO2B COX8C CP CPEB2 CPNE4 CPNE5 CPNE6 CR2 CRADD CRB2 CRCT1 CREB3 CROCC CSF3R CSK CT45A1 CT47A11 CTR9 CTXND1 CUL7 CUL9 CWF19L2 CX3CR1 CXCR6 CYP2C9 CYP2W1 CYRIB CYS1 CYSTM1 DAAM1 DAPL1 DAZAP2 DCLK3 DCT DCTN2 DCTN5 DCUN1D1 DDB1 DDI2 DDX43 DDX54 DEFB112 DEFB130A DELE1 DENND2D DGAT1 DGKI DHX16 DIAPH3 DIPK1B DLEC1 DLEU7 DMAC2L DNA2 DNAAF4 DNAH10 DNAJB11 DNER DOK3 DPF3 DPP10 DPP4 DPP7 DRC10 DSCAML1 DTX2 DUS4L DYRK2 E2F2 E4F1 EARS2 ECE2 ECSCR EDARADD EFHD1 EGLN1 EHD3 EIF2AK4 EIF2B1 EIF2D EIF2S3B EIF3M ELF5 ELK4 ELL2 ELMOD3 ELOVL5 ELP1 ENKUR ENOX2 ENPP4 ENTPD1 ENTPD2 EPS8L2 ERMARD ERMN ERP29 ESRRB ETDA ETNK1 ETV7 EVA1B EXT1 EZHIP EZR F10 FAABTP FAM110C FAM131B FAM167B FAM234A FAM43B FAM89A FAM90A1 FAM9C FAN1 FBLL1 FBLN2 FBLN5 FBP1 FBXL16 FBXL2 FBXW11 FCER1A FCRLB FGD5 FGG FGL1 FGL2 FH FHIT FIBIN FIGLA FKBP1C FKBP3 FKBP5 FMO5 FOXA1 FOXI1 FOXR2 FPGS FREM1 FREY1 FRG1 FSAF1 FUNDC1 FUOM FYCO1 FZD8 G3BP2 GAB1 GAGE10 GAGE12E GAGE12G GAGE13 GALNT10 GALNT3 GALNT4 GALNT5 GARNL3 GAS2L3 GATA1 GBA2 GBP6 GCKR GCSAM GEMIN2 GEMIN8 GIMAP5 GJC3 GK5 GLIPR1 GLRB GLRX5 GLYAT GMDS GNA12 GNG2 GNMT GNPNAT1 GOLGA5 GOLGA6C GOLGA6D GOLPH3L GOLT1A GON7 GORAB GPAT4 GPATCH2L GPC2 GPD2 GPKOW GPR153 GPR155 GPR156 GPR22 GPR6 GPR61 GPR78 GPRC5B GRSF1 GSPT2 GTF2A2 GXYLT1 H1-10 H2AC25 H2BC12 H3C15 H4C3 HAAO HAO2 HAUS2 HBG1 HBQ1 HCAR1 HDGF HECTD2 HEPACAM HHIP HHLA1 HIF1AN HINT3 HLA-DPA1 HLA-DRB5 HLA-F HMCES HMGN2 HMX1 HOOK3 HOXA11 HOXC11 HP1BP3 HPRT1 HR HS3ST2 HS3ST5 HYAL3 IARS1 ID2 ID4 IDS IFI27L1 IFI6 IFNA6 IFT56 IFT70B IGF1R IGF2BP2 IGFBP1 IGSF22 IHO1 IKBKE IL10RA IL17RE IL1A IL1R2 IL22 IL2RG IL31 IL38 INHBB INTS13 IPO13 IPO8 IQANK1 IRAK4 ISG20 ISL2 ITGA9 ITIH6 ITPK1 IVNS1ABP IZUMO1R JCAD JHY KANSL3 KCNH8 KCNJ11 KCNQ3 KCTD20 KDELR2 KDM1A KHNYN KIAA1549 KIAA1614 KIF13A KIF20A KIFAP3 KLHL42 KRCC1 KRR1 KRT85 KRTAP5-4 LAD1 LAS1L LAX1 LBR LCE2A LCMT2 LCN1 LCN15 LCNL1 LDHAL6A LGALS8 LGI2 LGSN LIG4 LIN28A LINS1 LMF1 LMNTD1 LMO7 LOC124904411 LOC127814297 LONRF2 LPAR1 LPGAT1 LRATD2 LRIG1 LRP1B LRP6 LRP8 LRRC17 LRRC24 LRRC39 LRRC69 LRRIQ3 LRRN3 LRTM1 LTO1 LYPD8 LYRM2 MACF1 MACIR MACO1 MAD1L1 MAGEA12 MAGEA9 MAGEB6B MAGEH1 MAGI1 MAGI3 MALRD1 MAN2A1 MANEAL MAOA MAP1A MAP4K4 MARK3 MATN1 MCCD1 MCM3 MCMBP MED28 MELK METTL13 METTL3 MICALL2 MIGA2 MINDY2 MITD1 MKRN1 MKX MMGT1 MMP21 MMP23B MOV10 MPHOSPH10 MRM2 MRPL24 MRPL28 MRPL42 MRPS10 MSI1 MSMO1 MTERF2 MTMR10 MTMR12 MTRF1L MTX3 MYL2 MYL5 MYOCOS MYOM2 MYOT MZT1 NAA15 NAALADL1 NADK2 NALF2 NAXE NBPF12 NDC1 NDFIP1 NDUFAF1 NDUFB3 NDUFB8 NEBL NEK7 NEK9 NFATC4 NFE2L3 NHEJ1 NHLRC4 NHP2 NHSL1 NIPAL4 NKX6-1 NMT2 NOMO1 NPW NR6A1 NREP NSL1 NTMT1 NTRK3 NTSR2 NUDT14 NUDT2 NUMB NUP210L NUP58 NUP62CL NXF2B OAS3 OGN OPN1MW3 OR10S1 OR10T2 OR11H2 OR2A14 OR2H1 OR2J2 OR2S2 OR2T34 OR4C3 OR4D5 OR4E1 OR4F15 OR4K2 OR4L1 OR51A2 OR56A1 OR56A4 OR56B4 OR5H6 OR5W2 OR8H1 OR8S1 OR9A2 ORAI1 OVGP1 P2RY2 PACS1 PADI3 PAEP PAIP2B PALB2 PAQR6 PARD3 PARG PARP12 PATL1 PATL2 PAX2 PAX3 PAX5 PCDH9 PCDHB6 PCLO PDC PDCD10 PDE2A PDE4D PDE6A PDLIM1 PDXDC1 PDZD11 PEF1 PGAM4 PGBD1 PGBD4 PHC2 PHF19 PHGDH PHOX2A PI4KB PIAS3 PIDD1 PIM1 PITPNM1 PITPNM2 PKD2L1 PKD2L2 PKN3 PKP3 PLA1A PLA2G2C PLAAT1 PLCB2 PLD4 PLEKHH1 PLXDC2 PMM2 PMPCA PNCK PNPLA1 PNPT1 POC1A POGLUT2 POLA2 POLD2 POLD4 POLE4 POLR1H POSTN POU4F1 POU4F2 PPARG PPDPFL PPFIA2 PPFIBP2 PPIL1 PPM1M PPP1CB PPP1R12B PPP1R14D PPWD1 PRAMEF27 PRAMEF5 PRAMEF6 PRB4 PRDM2 PRDX5 PRIMA1 PRKD1 PRLR PRPS2 PRR23E PRR7 PRRC2A PRSS1 PRSS21 PRSS3 PRSS37 PRSS51 PRXL2A PSMC1 PSMD5 PSME4 PSORS1C2 PTCRA PTGFRN PTP4A1 PTPDC1 PTPN13 PTPN9 PTPRZ1 PTX4 PUS3 PXYLP1 QDPR RAB2A RAB33B RAB40C RAB5B RABEPK RABGGTB RAD50 RANBP3L RAP2A RAP2B RAPGEF4 RASL11B RASSF3 RBM33 REDIC1 REG4 RENBP RESF1 RET REV3L RGMA RGMB RGN RGPD4 RHAG RHBG RHEB RICTOR RIMKLB RIMS1 RIN3 RIOX2 RIPK2 RNF130 RNF214 RNF220 ROBO4 RP1 RPAP1 RPF1 RPF2 RPL10 RPL10L RPL22 RPL24 RPL36A-HNRNPH2 RPP25 RPS12 RPS14 RPS3A RPS6 RPS6KA4 RPS6KL1 RPUSD4 RS1 RSBN1 RSU1 RTL5 RTN4IP1 RUFY2 SALL2 SATB2 SAXO1 SCAND3 SCART1 SCFD2 SCGB1A1 SCN10A SCNN1G SDAD1 SDC2 SDCCAG8 SDHAF4 SDR39U1 SDS SEC22B SEC23IP SEMA4B SEMA4G SEPTIN7 SEPTIN8 SERPINA1 SERPINA10 SESN2 SF3B2 SFR1 SGPP1 SH2D4B SHARPIN SHC3 SHQ1 SHROOM3 SHROOM4 SLC10A7 SLC16A10 SLC17A2 SLC20A1 SLC22A24 SLC22A3 SLC22A4 SLC22A5 SLC25A14 SLC25A24 SLC25A26 SLC25A32 SLC30A1 SLC30A2 SLC31A2 SLC36A1 SLC36A2 SLC39A10 SLC39A12 SLC44A5 SLC4A9 SLC5A7 SLC67A2 SLC6A17 SLC7A1 SLC7A11 SLC7A13 SLC8A3 SLC9A9 SLC9B1 SLC9C2 SLC9D1 SLCO5A1 SLITRK2 SLURP1 SMAP2 SMARCAD1 SMC1A SMIM13 SMIM20 SMIM38 SMYD3 SNRNP200 SNTN SNX15 SOAT1 SP8 SPAG1 SPANXB1 SPANXN3 SPARC SPATC1 SPATS1 SPDYE5 SPINK14 SPINK4 SPOCD1 SPRY2 SPRYD4 SPTB SPTBN2 SPTBN5 SPTSSA SRD5A2 SRPK1 SRSF4 SSB SSX2B ST18 ST7L STAR STARD8 STIM1 STK26 STK38 STMP1 STPG3 STX12 STX2 SUCLG1 SUCLG2 SUN3 SVIL SYNPO2L SYT15 SYT17 SYT2 SZT2 TAF1 TAF6 TAFA2 TAS2R4 TBC1D14 TBC1D2 TBR1 TBX3 TBXAS1 TCEAL1 TCEAL9 TCERG1 TCP11 TCP11X1 TDRD1 TEKT2 TEP1 TERB2 TES TEX36 TEX53 TFAP2E TFB2M TG TGFB3 TGS1 THAP4 THNSL2 THSD1 THUMPD1 TIE1 TIMM9 TIMP1 TLK1 TLN1 TLN2 TLX1 TMCC2 TMEM126B TMEM163 TMEM171 TMEM183A TMEM240 TMEM242 TMEM252 TMEM255B TMEM47 TMEM61 TMPRSS11A TMPRSS11B TMPRSS5 TMTC3 TMX1 TNC TNFRSF17 TNFRSF21 TNFSF15 TNP2 TNPO3 TNXB TOMM20 TOX TP73 TPRG1L TPSAB1 TRA2A TRAF1 TRAF3 TRAF3IP2 TRAF3IP3 TRAPPC2 TRDMT1 TREX2 TRIM24 TRIM68 TRIM71 TRIP11 TRIQK TRMT5 TRRAP TSC22D1 TSC22D2 TSPAN2 TSPAN31 TTC1 TTC31 TTC33 TUBA1B TUBGCP5 TUT4 TXLNA UBE2D2 UBE2J2 UBE2Q1 UBFD1 UBR2 UBXN11 UGT2B10 ULBP1 UMPS UNC13C UNCX UQCC2 UQCRB UQCRHL UQCRQ URGCP-MRPS24 USP11 USP17L12 USP17L24 USP17L27 USP17L30 USP17L5 USP28 USP30 USP31 USP48 VAMP1 VAMP3 VAMP4 VASH2 VIPAS39 VIPR1 VMA22 VPS37B WASHC2A WASHC5 WBP1 WDR27 WDR45 WDR46 WDR89 WDR90 WNK3 WNT10A WNT10B WNT2B WNT5B WNT6 WRAP73 WWC1 XAGE1A XDH YEATS4 YIPF5 ZBED1 ZBED2 ZBTB1 ZBTB38 ZBTB8B ZC2HC1C ZC3H12B ZC3H8 ZCWPW1 ZDBF2 ZFP2 ZFP36L1 ZFX ZFYVE1 ZKSCAN3 ZMAT3 ZMYND12 ZNF106 ZNF141 ZNF157 ZNF182 ZNF248 ZNF281 ZNF322 ZNF511-PRAP1 ZNF608 ZNF630 ZNF664 ZNF687 ZNF692 ZNF704 ZNF713 ZNF76 ZNF777 ZPBP ZRANB3 ZSCAN26 ZSCAN31 ZZZ3
Column: 41467_2025_57157_MOESM4_ESM.xlsx-Br8100_Spatial_loading-sciRED_loading_for_spatial_sample_of_dorsolateral_cortex_-_sample_Br8100_Figure_S11; 41467_2025_57157_MOESM4_ESM.xlsx-Br5292_Spatial_loading-sciRED_loading_for_spatial_sample_of_dorsolateral_cortex_-_sample_Br5292_Figure_S12

Paper: PMC11846867 (part 3 of 3)
